Paper: PMC9516659
Source: Rummagene, which extracts columns of genes from supplementary tables. Genes are given as human symbols even where the study used another organism, and not in the table's order.

Column: WJGO-14-1856.nxml--Unnamed_0
Caption: dissect potential mechanism of disease, potential biomarkers, and therapeutic targets, we extracted more than 2**1**  Summary of the most up and down-regulated genes from the meta-analysis of primary tumor samples from hepatocellular carcinoma patients, experimental log ratios indicating magnitude of change from control samples are shownCLEC4GCLEC1BLINC01092SLCO1B3CLEC4MHAMPSTAB2OIT3MT1MHHIP
Genes (10): ANLN ASPM CCNB1 CDK1 DTL EPS8L3 GPC3 NEK2 PBK PRC1

Column: WJGO-14-1856.nxml--Unnamed_2
Genes (9): CLEC1B CLEC4G CLEC4M HAMP HHIP MT1M OIT3 SLCO1B3 STAB2
